Paper: PMC12415370
Source: Rummagene, which extracts columns of genes from supplementary tables. Genes are given as human symbols even where the study used another organism, and not in the table's order.

Column: ab-24-0776.nxml-Table_1-Genes
Genes (9): PCNA TP53 POU5F1 CCND1 SOX2 NANOG CDKN2A GAPDH CDK2
